Gene lists read by software from the paper's tables and supplementary files (Rummagene). Names were converted to human gene symbols, whatever the organism studied; row order is not kept.

Genes (1027): ABCA4, ABCF2, ABHD3, ABHD6, ACACB, ACAP1, ACE2, ACKR2, ACOT7, ACOXL, ACSBG1, ACSS1, ADA, ADA2, ADAM12, ADAMTS15, ADAMTS9, ADCK1, ADCY5, ADGRE2, ADGRF4, ADM, ADORA1, ADORA2B, ADPRH, AFF2, AGO4, AHNAK, AHNAK2, AHSA1, AJM1, AK4, AKAP12, AKAP5, AKR1B10, ALDH1L2, ALDH3B1, ALDOA, ALDOC, ALOX12B, ALOXE3, AMIGO2, AMPD3, AMPH, AMZ1, ANG, ANGPTL4, ANGPTL6, ANK1, ANKRD37, ANKRD9, ANKZF1, ANO6, ANXA1, ANXA6, APAF1, APCDD1, APLP1, APOLD1, ARHGAP30, ARHGAP4, ARHGDIB, ARHGEF37, ARID3A, ARID5A, ARK2C, ARLN, ARMCX4, ARMH1, ARRDC3, ARSB, ARTN, ASCL2, ASPH, ASPRV1, ASRGL1, ATF3, ATG9B, ATL1, ATOH8, ATOSB, ATP10D, ATP1B1, ATP6V0A2, ATP8A2, AXIN2, AXL, BAG1, BAG2, BBX, BCAN, BCAS1, BCKDHA, BCKDK, BCL11B, BDH2, BEND5, BHLHE40, BIRC3, BIRC7, BLNK, BMF, BMP8A, BMPER, BNIP3, BNIP3L, BOC, BPNT1, BRINP2, BRSK1, BRWD3, BTG1, BTN2A2, BTN3A1, BTN3A2, C11orf96, C17orf107, C17orf67, C1R, C1RL, C1orf116, C1orf54, C20orf96, C2orf72, C4orf36, C8orf58, CA4, CA9, CACNA1B, CACNA1G, CADPS2, CALCOCO1, CALD1, CALHM6, CALML3, CARNS1, CASP14, CATSPER1, CAV1, CAVIN1, CCDC17, CCDC183, CCDC69, CCDC80, CCDC86, CCDC88B, CCL28, CCN2, CCN5, CCND3, CCNG2, CCNO, CCR1, CCT6B, CD109, CD164L2, CD22, CD68, CD8A, CDC25A, CDCA7L, CDIP1, CDK18, CDKN1B, CDKN2A, CDNF, CEACAM5, CECR2, CELF5, CEP250, CERS4, CES3, CFAP184, CFAP20DC, CFAP251, CFAP96, CHAC2, CHORDC1, CHRNB4, CHST3, CHUK, CIART, CITED2, CKB, CLDN14, CLGN, CLIP3, CLMN, CLSPN, CNFN, CNNM1, COA7, COL13A1, COL17A1, COL1A1, COL28A1, COL4A3, COL4A4, CORO1A, CORO2B, COXFA4L2, CRB2, CREG2, CRELD2, CRIP1, CRY1, CRYBG2, CSF1, CSF1R, CSGALNACT1, CSRP2, CSTPP1, CTF1, CTPS1, CXCR4, CYP1A1, CYP1B1, CYP26A1, CYP2S1, CYP4F22, DAGLA, DAPK2, DARS1, DBP, DCAF4L1, DDIT4, DDR1, DDX41, DEGS2, DGAT2, DGKD, DHRS13, DHRS2, DHX40, DIO2, DIO3, DIPK2A, DIRAS2, DLL1, DNAH11, DNAJA1, DNAJC18, DNASE1, DOCK10, DOCK11, DOCK8, DOK3, DOK7, DOLK, DPCD, DPP4, DPYSL2, DPYSL3, DPYSL4, DQX1, DRD4, DSC2, DSCAM, DSP, DTX1, DUSP15, DUSP19, DUSP2, DYRK3, DYRK4, EBF2, ECE1, EDARADD, EDN2, EEF1AKMT3, EEF2K, EFCC1, EFEMP2, EFHD1, EFNA3, EFNA4-EFNA3, EGFR, EGLN1, EGLN3, EHD2, EID3, EIF2B3, EIF4EBP1, ELF3, ELF5, ELOVL2, ELOVL4, ELOVL5, EMILIN3, EMP3, EN2, ENO1, ENO2, EPHA3, EPHA6, ERO1A, ERO1B, ERRFI1, ETV5, EVA1B, EVPLL, EXOC3L1, FABP6, FAM110C, FAM114A1, FAM117A, FAM117B, FAM131C, FAM13A, FAM162A, FAM167B, FAM169A, FAM216A, FAM219A, FAM222A, FAM47E, FANK1, FAT4, FBLN7, FBN2, FBN3, FBXL6, FBXL8, FCMR, FCRLB, FEM1C, FGD5, FGF11, FGFR3, FHIP1A, FKBP4, FKBP5, FLT4, FOS, FOSB, FOSL1, FOSL2, FOXI1, FOXN1, FOXN3, FRY, FTL, FUT3, FUT7, FXYD6, FYN, FZD8, GABARAPL1, GABBR2, GAD1, GALNT16, GALNT18, GAPDH, GBE1, GBX2, GCH1, GDF15, GJA3, GJC2, GLRX, GOLGA6L4, GPATCH4, GPER1, GPI, GPR132, GPR146, GPR155, GPR157, GPR173, GPR19, GPR3, GPR37, GPR65, GPRC5A, GRAMD1C, GRIN3B, GRK3, GTF2IRD2B, GYG1, GYS1, H2BC15, HACL2, HCFC1R1, HDAC9, HEATR5A, HERC3, HERC5, HES6, HEY1, HFE, HHIPL2, HILPDA, HK2, HLA-A, HLA-B, HLA-C, HLA-DRB1, HMGCL, HMGCLL1, HMOX1, HNRNPAB, HOXA13, HOXA3, HOXA4, HOXA6, HOXB6, HPN, HSF4, HSP90AA1, HSPA1A, HSPBAP1, HSPH1, HYCC1, HYOU1, ICAM4, IDE, IDH3A, IER3, IFI27L1, IFNAR2, IGFBP3, IGFBP5, IGFBP6, IKBIP, IL17C, IL17RE, IL1R1, IL1RN, IL27RA, IL2RB, IMMP2L, INHA, INHBA, INHBE, INPP5J, INSIG2, INSYN2A, IPO13, IQCN, IRS2, ISG20, ISM1, ISM2, ITGA10, ITGA2B, ITGA5, ITGAE, ITGAL, ITIH6, ITPR1, ITPR2, JAG2, JAKMIP1, JAKMIP3, JAM2, JPH2, JUN, KANK1, KANK3, KBTBD8, KCNIP2, KCNJ8, KCNK5, KCTD11, KCTD12, KCTD6, KDM3A, KDM4B, KDM4C, KDM5B, KHDRBS3, KIAA1217, KIAA1549L, KIF12, KIT, KLF7, KLHL31, KRT15, KRT16, KRT17, KRT4, KRT7, LAG3, LAMB3, LARGE2, LARP4, LDHA, LDHD, LEF1, LENEP, LGALS1, LIMCH1, LINGO1, LINGO3, LMNTD2, LMO7, LMTK1, LNPK, LONRF3, LOX, LOXL1, LOXL2, LPAR5, LPCAT2, LPIN3, LRATD1, LRP1, LRP2BP, LRP4, LRP8, LRRC15, LRRC3, LRRC4, LRRC4B, LRRC75B, LSM10, LTBP2, LTV1, LY6D, LZTFL1, LZTS3, MAB21L3, MAFF, MALRD1, MAOB, MAP1A, MAP3K8, MAP7D2, MAPRE2, MAPT, MARK1, MARS2, MAST1, MB, MDGA2, METTL27, MEX3D, MFAP3L, MFSD2A, MICAL2, MID1, MIF, MIX23, MMEL1, MMP16, MNMIP1, MOCOS, MON1A, MPI, MPV17L2, MPZL2, MROH6, MSANTD3, MST1, MT1X, MTFP1, MTMR11, MUC1, MUC20, MXD1, MXI1, MXRA7, MYEOV, MYO15A, MYO15B, MYO16, MYO7A, MYOM1, NAA80, NAGS, NALF2, NARF, NCKIPSD, NDOR1, NDRG1, NDUFAF4, NDUFAF6, NECAB2, NECTIN4, NEK10, NEXMIF, NFATC4, NFIL3, NGEF, NIM1K, NKX3-1, NOD2, NOL3, NOP2, NPAS1, NPC1L1, NPL, NPR3, NPTX1, NR5A2, NREP, NRP2, NTF4, NTRK2, NTSR1, NUAK2, NUDT13, NXPH4, NYAP1, NYNRIN, OBSL1, ODAD1, ODC1, OLFML2A, OOEP, ORAI3, OSBPL6, OSCAR, OVOL2, OXCT2, P2RY11, P3H3, P4HA1, P4HA2, PADI1, PADI2, PAG1, PAM, PAQR5, PBXIP1, PCDH19, PCDH9, PCDHB12, PCDHB3, PCDHB5, PCDHB7, PCED1B, PCOLCE, PCOLCE2, PCP2, PCP4L1, PCSK1N, PCSK4, PDE10A, PDE4C, PDE8B, PDGFB, PDGFRL, PDK1, PDK3, PDLIM2, PDZD4, PDZD7, PDZK1, PEAK3, PEAR1, PER1, PEX11A, PFKFB3, PFKFB4, PFKP, PGAM1, PGAM2, PGAM4, PGAM5, PGBD5, PGK1, PGM1, PGRMC2, PHF21A, PHF24, PHLPP2, PIAS2, PIK3IP1, PIM1, PIP5KL1, PITX1, PKD1L2, PKM, PLA2G4D, PLA2G4F, PLAGL1, PLAUR, PLCH2, PLEKHA2, PLEKHS1, PLIN1, PLIN2, PLK3, PLOD2, PLXNB3, PLXNC1, PNMA2, PNPT1, PNRC1, POFUT4, POGLUT2, POU2F3, PPARGC1B, PPFIA4, PPM1N, PPME1, PPP1R14C, PPP1R27, PPP1R3C, PPP1R3E, PPP1R3G, PPP2R2A, PPP2R5B, PRELID2, PRKAA2, PRKCG, PROCA1, PROS1, PRR29, PRSS22, PRSS27, PRSS53, PSMB9, PSORS1C2, PTAFR, PTGS1, PTPRD, PTPRH, PTPRN, PXDN, PYGL, QPCTL, QSOX1, RAB11FIP5, RAB19, RAB20, RAB26, RAB37, RAB3A, RAP2B, RAPGEF3, RAPGEF4, RASD2, RBM24, RBM43, RBM45, RBPJ, RCAN1, RCN3, RELT, RET, RFK, RGS16, RGS22, RHCE, RHCG, RHD, RIMKLA, RIOK3, RIPOR3, RLF, RMC1, RMDN2, RNASE4, RNF122, RNF144A, RNF183, RNF208, RNF223, RNF39, ROBO3, ROPN1L, RORA, RORC, RPL7, RPP40, RPRM, RPS17, RRAGD, RRP12, RRP9, RRS1, RTL8C, RTN4IP1, RUNDC3B, RUNX1, S100A4, S100A6, S100P, S1PR3, SACK1A, SACS, SAMD4A, SAMHD1, SAMTOR, SAP30, SAPCD1, SAT1, SBK2, SCAPER, SCARB1, SCD, SCFD2, SCLY, SCN5A, SCNN1B, SCNN1G, SDF2L1, SDK1, SEC14L2, SEC14L5, SEMA4B, SEMA4G, SEMA5B, SEMA6C, SEPTIN6, SERPINA12, SERPINA4, SERPINA9, SERPINB9, SERPINE1, SERPINF2, SFMBT2, SFTPD, SFXN3, SGK1, SGPP2, SH2B2, SH2D4B, SH3BP2, SH3GL3, SH3RF2, SHC2, SHISA7, SLC11A1, SLC25A33, SLC25A35, SLC25A45, SLC26A2, SLC27A1, SLC27A4, SLC28A1, SLC29A4, SLC2A1, SLC2A12, SLC2A14, SLC2A3, SLC2A6, SLC35D1, SLC35E3, SLC35F3, SLC38A12, SLC43A2, SLC44A5, SLC45A1, SLC46A2, SLC47A1, SLC4A8, SLC5A6, SLC60A1, SLC6A19, SLC6A3, SLC6A6, SLC7A11, SLC7A5, SLFNL1, SMAD9, SNCG, SNTA1, SNTB1, SOAT1, SORBS3, SORL1, SOWAHD, SOX9, SPAG1, SPAG4, SPATA12, SPNS2, SPOCK1, SPRR1B, SPRY1, SPRY4, SPSB4, SPTBN4, SRD5A3, SRGAP3, SRM, SRMS, SRPK3, SRPX, SSTR5, ST8SIA6, STARD4, STAT6, STBD1, STC1, STC2, STIMATE, STIMATE-MUSTN1, STPG3, STRA6, STRIP2, STYK1, SUSD3, SWT1, SYDE1, SYNGR3, SYT17, SYT8, SYTL3, TAFA5, TANGO6, TAP1, TBC1D8B, TCAF2, TCEA3, TCP11L2, TET1, TEX19, TEX30, TFR2, TGFBI, TH, THAP8, THEM5, THEMIS2, TIGAR, TIPARP, TLCD3A, TLCD3B, TLE6, TM4SF19, TMBIM1, TMEM102, TMEM107, TMEM123, TMEM139, TMEM143, TMEM145, TMEM156, TMEM229B, TMEM26, TMEM45A, TMEM45B, TMEM74B, TMEM8B, TMEM94, TMPRSS11E, TMPRSS13, TMSB10, TMTC2, TNFAIP8, TNFSF10, TNIP1, TNNI2, TNNT1, TNS2, TOE1, TOR3A, TPI1, TPK1, TPM2, TPO, TRIB2, TRIM29, TRIM46, TRIM9, TRIOBP, TSC22D2, TSPO, TTL, TTYH2, TUB, TUBA1A, TUBA4A, TUBB1, TYMP, UBE2F, UCN, ULBP1, UNC5CL, UPK1A, URB2, USB1, UTP20, VANGL2, VAX2, VEGFA, VEGFB, VEGFC, VIM, VKORC1, VLDLR, VPS37D, VTCN1, VWA7, VWCE, VWF, WDR54, WDR62, WDR77, WFDC2, WNT10B, WSB1, YEATS2, YPEL1, ZBTB25, ZC3HAV1L, ZC4H2, ZCCHC24, ZDBF2, ZDHHC14, ZIC5, ZMPSTE24, ZMYND8, ZNF160, ZNF185, ZNF285, ZNF292, ZNF30, ZNF337, ZNF345, ZNF395, ZNF404, ZNF423, ZNF449, ZNF511, ZNF532, ZNF541, ZNF569, ZNF581, ZNF613, ZNF654, ZNF81, ZNF84
Column: 10.1074_M116.749291_jbc.M116.749291-1.xlsx-Supplemental_data-gene_id
Caption: Supplemental Data

Genes (1040): ABCA4, ABCF2, ABHD3, ABHD6, ACACB, ACAP1, ACE2, ACOT7, ACOXL, ACSBG1, ACSS1, ADA, ADA2, ADAM12, ADAMTS15, ADAMTS9, ADCK1, ADCY5, ADGRE2, ADGRF4, ADM, ADORA1, ADORA2B, ADPRH, AFF2, AGO4, AHNAK, AHNAK2, AHSA1, AJM1, AK4, AKAP12, AKAP5, AKR1B10, ALDH1L2, ALDH3B1, ALDOA, ALDOC, ALOX12B, ALOXE3, AMIGO2, AMPD3, AMPH, AMZ1, ANG, ANGPTL4, ANGPTL6, ANK1, ANKRD37, ANKRD9, ANKZF1, ANO6, ANXA1, ANXA6, ANXA8L1, APAF1, APCDD1, APLP1, APOLD1, ARHGAP30, ARHGAP4, ARHGDIB, ARHGEF37, ARID3A, ARID5A, ARK2C, ARLN, ARMCX4, ARMH1, ARRDC3, ARSB, ARTN, ASCL2, ASPH, ASPRV1, ASRGL1, ATF3, ATG9B, ATL1, ATOH8, ATOSB, ATP10D, ATP1B1, ATP6V0A2, ATP8A2, AXIN2, AXL, BAG1, BAG2, BBX, BCAN, BCAS1, BCKDHA, BCKDK, BCL11B, BDH2, BEND5, BHLHE40, BIRC3, BIRC7, BLNK, BMF, BMP8A, BMPER, BNIP3, BNIP3L, BOC, BOP1, BPNT1, BRINP2, BRSK1, BRWD3, BTG1, BTN2A2, BTN3A1, BTN3A2, C11orf96, C17orf107, C17orf67, C1R, C1RL, C1orf116, C1orf54, C20orf96, C2orf72, C2orf81, C4orf36, C8orf58, CA4, CA9, CACNA1B, CACNA1G, CADPS2, CALCOCO1, CALD1, CALHM6, CALML3, CARNS1, CASP14, CASTOR2, CATSPER1, CAV1, CAVIN1, CCDC17, CCDC183, CCDC69, CCDC80, CCDC86, CCDC88B, CCL28, CCN2, CCN5, CCND3, CCNG2, CCNO, CCR1, CCT6B, CD109, CD164L2, CD22, CD68, CD8A, CDC25A, CDCA7L, CDIP1, CDK18, CDKN1B, CDKN2A, CDNF, CEACAM5, CECR2, CELF5, CEP250, CERS4, CES3, CFAP184, CFAP20DC, CFAP251, CFAP96, CHAC2, CHN2, CHORDC1, CHRNB4, CHST3, CHUK, CIART, CITED2, CKB, CLDN14, CLGN, CLIP3, CLMN, CLSPN, CNFN, CNNM1, COA7, COL13A1, COL17A1, COL1A1, COL28A1, COL4A3, COL4A4, CORO1A, CORO2B, COXFA4L2, CRB2, CREG2, CRELD2, CRIP1, CRY1, CRYBG2, CSF1, CSF1R, CSGALNACT1, CSRP2, CSTPP1, CTF1, CTPS1, CXCR4, CYP1A1, CYP1B1, CYP26A1, CYP2S1, CYP4F22, DAGLA, DAPK2, DARS1, DBP, DCAF4L1, DDIT4, DDR1, DDX41, DEGS2, DGAT2, DGKD, DHRS13, DHRS2, DHX40, DIO2, DIO3, DIPK2A, DIRAS2, DLL1, DNAH11, DNAJA1, DNAJC18, DNASE1, DOCK10, DOCK11, DOCK8, DOK3, DOK7, DOLK, DPCD, DPP4, DPYSL2, DPYSL3, DPYSL4, DQX1, DRD4, DSC2, DSCAM, DSP, DTX1, DUSP15, DUSP19, DUSP2, DYRK3, DYRK4, EBF2, ECE1, EDARADD, EDN2, EEF1AKMT3, EEF2K, EFCC1, EFEMP2, EFHD1, EFNA3, EGFR, EGLN1, EGLN3, EHD2, EID3, EIF2B3, EIF4EBP1, ELF3, ELF5, ELOVL2, ELOVL4, ELOVL5, EMILIN3, EMP3, EN2, ENO1, ENO2, EPHA3, EPHA6, ERO1A, ERO1B, ERRFI1, ETV5, EVA1B, EVPLL, EXOC3L1, FABP6, FAM110C, FAM114A1, FAM117A, FAM117B, FAM131C, FAM13A, FAM162A, FAM167B, FAM169A, FAM216A, FAM219A, FAM222A, FAM47E, FAM47E-STBD1, FANK1, FAT4, FBLN7, FBN2, FBN3, FBXL6, FBXL8, FCMR, FCRLB, FEM1C, FGD5, FGF11, FGFR3, FHIP1A, FKBP4, FKBP5, FLT4, FOS, FOSB, FOSL1, FOSL2, FOXI1, FOXN1, FOXN3, FRY, FTL, FUT3, FUT7, FXYD6, FYN, FZD8, GABARAPL1, GABBR2, GAD1, GALNT16, GALNT18, GAPDH, GBE1, GBX2, GCH1, GDF15, GJA3, GJC2, GLRX, GOLGA6L4, GPATCH4, GPER1, GPI, GPR132, GPR146, GPR155, GPR157, GPR173, GPR179, GPR19, GPR3, GPR37, GPR65, GPRC5A, GRAMD1C, GRIN3B, GRK3, GTF2IRD2B, GYG1, GYS1, H2BC15, HACL2, HCFC1R1, HDAC9, HEATR5A, HERC3, HERC5, HES6, HEY1, HFE, HHIPL2, HILPDA, HK2, HLA-A, HLA-B, HLA-C, HLA-DRB1, HMGCL, HMGCLL1, HMOX1, HNRNPAB, HOXA13, HOXA3, HOXA4, HOXA6, HOXB6, HPN, HSF4, HSP90AA1, HSPA1A, HSPBAP1, HSPH1, HYCC1, HYOU1, ICAM4, IDE, IDH3A, IER3, IFI27L1, IFNAR2, IGFBP3, IGFBP5, IGFBP6, IKBIP, IL17C, IL17RE, IL1R1, IL1RN, IL27RA, IL2RB, IMMP2L, INHA, INHBA, INHBE, INPP5J, INSIG2, INSYN2A, IPO13, IQCN, IRS2, ISG20, ISM1, ISM2, ITGA10, ITGA2B, ITGA5, ITGAE, ITGAL, ITIH6, ITPR1, ITPR2, JAG2, JAKMIP1, JAKMIP3, JAM2, JPH2, JUN, KANK1, KANK3, KBTBD8, KCNIP2, KCNJ8, KCNK5, KCTD11, KCTD12, KCTD6, KDM3A, KDM4B, KDM4C, KDM5B, KHDRBS3, KIAA1217, KIAA1549L, KIF12, KIT, KLF7, KLHL31, KRT15, KRT16, KRT17, KRT4, KRT7, LAG3, LAMB3, LARGE2, LARP4, LDHA, LDHD, LEF1, LENEP, LGALS1, LIMCH1, LINGO1, LINGO3, LIX1L, LMNTD2, LMO7, LMTK1, LNPK, LONRF3, LOX, LOXL1, LOXL2, LPAR5, LPCAT2, LPIN3, LRATD1, LRP1, LRP2BP, LRP4, LRP8, LRRC15, LRRC3, LRRC4, LRRC4B, LRRC75B, LSM10, LTBP2, LTV1, LY6D, LYRM9, LZTFL1, LZTS3, MAB21L3, MAFF, MALRD1, MAOB, MAP1A, MAP3K8, MAP7D2, MAPRE2, MAPT, MARK1, MARS2, MAST1, MB, MDGA2, METTL27, MEX3D, MFAP3L, MFSD2A, MICAL2, MID1, MIF, MIX23, MMEL1, MMP16, MNMIP1, MOCOS, MON1A, MPI, MPV17L2, MPZL2, MROH6, MSANTD3, MST1, MT-ATP8, MT-CO3, MT-ND1, MT-ND2, MT1X, MTFP1, MTMR11, MUC1, MUC20, MXD1, MXI1, MXRA7, MYEOV, MYO15A, MYO15B, MYO16, MYO7A, MYOM1, NAGS, NALF2, NARF, NATD1, NCKIPSD, NDOR1, NDRG1, NDUFAF4, NDUFAF6, NECAB2, NECTIN4, NEK10, NEXMIF, NFATC4, NFIL3, NGEF, NIM1K, NKX3-1, NOD2, NOL3, NOP2, NPAS1, NPC1L1, NPL, NPR3, NPTX1, NR5A2, NREP, NRP2, NTF4, NTRK2, NTSR1, NUAK2, NUDT13, NUDT18, NXPH4, NYAP1, NYNRIN, OBSL1, ODAD1, ODC1, OLFML2A, OOEP, ORAI3, OSBPL6, OSCAR, OVOL2, OXCT2, P2RY11, P3H3, P4HA1, P4HA2, PADI1, PADI2, PAG1, PAM, PAQR5, PBXIP1, PCDH19, PCDH9, PCDHB12, PCDHB3, PCDHB5, PCDHB7, PCED1B, PCOLCE, PCOLCE2, PCP2, PCP4L1, PCSK1N, PCSK4, PDE10A, PDE4C, PDE8B, PDGFB, PDGFRL, PDK1, PDK3, PDLIM2, PDZD4, PDZD7, PDZK1, PEAK3, PEAR1, PER1, PEX11A, PFKFB3, PFKFB4, PFKP, PGAM1, PGAM2, PGAM4, PGAM5, PGBD5, PGK1, PGM1, PGRMC2, PHF21A, PHLPP2, PIAS2, PIK3IP1, PIM1, PIP5KL1, PITX1, PKM, PLA2G4D, PLA2G4F, PLAGL1, PLAUR, PLCH2, PLEKHA2, PLEKHS1, PLIN1, PLIN2, PLK3, PLOD2, PLXNB3, PLXNC1, PNMA2, PNPT1, PNRC1, POFUT4, POGLUT2, POU2F3, PPARGC1B, PPFIA4, PPM1N, PPME1, PPP1R14C, PPP1R27, PPP1R3C, PPP1R3E, PPP1R3G, PPP2R2A, PPP2R5B, PRELID2, PRKAA2, PRKCG, PROCA1, PROS1, PRR29, PRSS22, PRSS27, PRSS53, PSMB9, PSORS1C2, PTAFR, PTGS1, PTPRD, PTPRH, PTPRN, PXDN, PYGL, QPCTL, QSOX1, RAB11FIP5, RAB19, RAB20, RAB26, RAB37, RAB3A, RAP2B, RAPGEF3, RAPGEF4, RASD2, RBM24, RBM43, RBM45, RBPJ, RCAN1, RCN3, RELT, RET, RFK, RGS16, RGS22, RHCE, RHCG, RHD, RIMBP3, RIMKLA, RIOK3, RIPOR3, RLF, RMC1, RMDN2, RNASE4, RNF122, RNF144A, RNF183, RNF208, RNF223, RNF39, ROBO3, ROPN1L, RORA, RORC, RPL7, RPP40, RPRM, RPS17, RRAGD, RRP12, RRP9, RRS1, RTL8C, RTN4IP1, RUNDC3B, RUNX1, S100A4, S100A6, S100P, S1PR3, SACK1A, SACS, SAMD4A, SAMHD1, SAMTOR, SAP30, SAPCD1, SAT1, SBK2, SCAPER, SCARB1, SCD, SCFD2, SCLY, SCN5A, SCNN1B, SCNN1G, SDF2L1, SDK1, SEC14L2, SEC14L5, SEMA4B, SEMA4G, SEMA5B, SEMA6C, SEPTIN4, SEPTIN6, SERPINA12, SERPINA4, SERPINA9, SERPINB9, SERPINE1, SERPINF2, SFMBT2, SFTPD, SFXN3, SGK1, SGPP2, SH2B2, SH2D4B, SH3BP2, SH3GL3, SH3RF2, SHC2, SHISA7, SLC11A1, SLC25A33, SLC25A35, SLC25A45, SLC26A2, SLC27A1, SLC27A4, SLC28A1, SLC29A4, SLC2A1, SLC2A12, SLC2A14, SLC2A3, SLC2A6, SLC35D1, SLC35E3, SLC35F3, SLC38A12, SLC43A2, SLC44A5, SLC45A1, SLC46A2, SLC47A1, SLC4A8, SLC5A6, SLC60A1, SLC6A19, SLC6A3, SLC6A6, SLC7A11, SLC7A5, SLFNL1, SMAD9, SNCG, SNTA1, SNTB1, SOAT1, SORBS3, SORL1, SOWAHD, SOX9, SPAG1, SPAG4, SPATA12, SPNS2, SPOCK1, SPRR1B, SPRY1, SPRY4, SPSB4, SPTBN4, SRD5A3, SRGAP3, SRM, SRMS, SRPK3, SRPX, SSTR5, ST8SIA6, STARD4, STAT6, STC1, STC2, STIMATE, STIMATE-MUSTN1, STPG3, STRA6, STRIP2, STYK1, SUSD3, SWT1, SYDE1, SYNGR3, SYT17, SYT8, SYTL3, TAFA5, TANGO6, TAP1, TBC1D3, TBC1D8B, TCAF2, TCEA3, TCP11L2, TET1, TEX19, TEX30, TFR2, TGFBI, TH, THAP8, THEM5, THEMIS2, TIGAR, TIPARP, TLCD3A, TLCD3B, TLE6, TM4SF19, TMBIM1, TMEM102, TMEM107, TMEM123, TMEM139, TMEM143, TMEM145, TMEM156, TMEM229B, TMEM26, TMEM45A, TMEM45B, TMEM74B, TMEM8B, TMEM94, TMPRSS11E, TMPRSS13, TMSB10, TMTC2, TNFAIP8, TNFSF10, TNIP1, TNNI2, TNNT1, TNS2, TOE1, TOR3A, TPI1, TPK1, TPM2, TPO, TRIB2, TRIM29, TRIM46, TRIM9, TRIOBP, TSC22D2, TSPO, TTL, TTYH2, TUB, TUBA1A, TUBA4A, TUBB1, TXNIP, TYMP, UBE2F, UCN, ULBP1, UNC5CL, UPK1A, URB2, USB1, UTP20, VANGL2, VAX2, VEGFA, VEGFB, VEGFC, VIM, VKORC1, VLDLR, VPS37D, VTCN1, VWA7, VWCE, VWF, WDR54, WDR62, WDR77, WFDC2, WNT10B, WSB1, YEATS2, YPEL1, ZBTB25, ZC3HAV1L, ZC4H2, ZCCHC24, ZDBF2, ZDHHC14, ZIC5, ZMPSTE24, ZMYND8, ZNF160, ZNF185, ZNF285, ZNF292, ZNF30, ZNF337, ZNF345, ZNF395, ZNF404, ZNF423, ZNF449, ZNF511, ZNF532, ZNF541, ZNF569, ZNF581, ZNF613, ZNF654, ZNF81, ZNF84
Column: 10.1074_M116.749291_jbc.M116.749291-1.xlsx-Supplemental_data-gene_name
Caption: Supplemental Data

Paper: PMC5034057
